Source: Rummagene, which extracts columns of genes from supplementary tables. Genes are given as human symbols even where the study used another organism, and not in the table's order.

Genes (9): SF3B1, ASXL1, PTPN11, TP53, KRAS, DNMT3A, TET2, CUX1, CBL
Column: 41375_2025_Article_2831.nxml-Table_2-Patient_ID

Paper: PMC12875879
